Source: Rummagene, which extracts columns of genes from supplementary tables. Genes are given as human symbols even where the study used another organism, and not in the table's order.

Genes (18): ATN1, BTG2, CCL2, CEBPD, COL3A1, FOXC2, GJA1, IER3, PIM1, PNRC1, RGS5, RNF149, SLC39A14, SMAD6, SNAI2, TMSB4X, ZFP36, ZFP36L2
Column: ijms-25-02262.nxml-Table_1-Gene_Symbol

Genes (18): ATP5MK, CHCHD7, COX7A2, HSPE1, MGST2, MRPS18C, NDUFA1, NDUFB1, NDUFB2, NDUFB8, NDUFC2, NDUFS4, PCYT1A, RNF113A, ROMO1, SNRPG, TBCA, TOMM7
Column: ijms-25-02262.nxml-Table_2-Gene_Symbol

Paper: PMC10889240
